Paper: PMC12815961
Source: Rummagene, which extracts columns of genes from supplementary tables. Genes are given as human symbols even where the study used another organism, and not in the table's order.

Column: 41698_2025_1235_MOESM2_ESM.xlsx-16-Supplementary_Table_16
Genes (228): ARL17A, PTRH1, ERAP2, CEP192, GSTO2, BAK1, BORCS7, WHR1, BCL2L14, CHMP4C, NINL, ZNF322, RBM23, RPL36AL, HEPHL1, BTBD2, P2RX2, ARSA, NEK6, ZNF500, SETD9, PARP14, RCVRN, RIF1, CCDC66, MED15, WFDC10B, RP9, DBNDD1, LIN52, RBL2, FRRS1L, SAP25, RGS17, WFIKKN1, CLEC12A, ZDHHC7, LMF1, ANXA11, CERS4, ENTPD6, WDR97, MAP3K11, RPS26, DHX36, COL26A1, BIVM, WFDC3, PSCA, FBXO22, CCHCR1, PLSCR1, TRIOBP, EEF1AKMT2, PLAC9, GNLY, TOGARAM2, DHX34, ACP3, COPG2, COX6B1, MIF4GD, EMP2, NLRC3, KIFC1, DDO, CLDN16, MRPL21, LRRCC1, YJEFN3, SIPA1L3, OSBPL6, GIMAP2, IRX4, MAEA, NAT8, LGALS2, ZBTB32, RNASEH2C, DDX25, TMEM266, LRRC46, CANT1, SLC68A1, NPIPA1, ZNF175, C4A, PGAP3, PARP2, GTF2H1, SUOX, NAPG, NRG4, LGALS8, PPP1R14A, ICA1, HAUS4, INO80E, PLA2G2A, MATN3, EFHD1, ZNF260, RNASEH2B, PROSER3, TBX1, HMOX2, REELD1, ZDHHC21, SKIC3, GABRA5, PDK2, CYP4F8, PIGN, CFAP69, L3MBTL3, MRPL23, TCTN2, CHMP6, CERS5, TSPAN17, SCUBE2, TELO2, SARS2, ACO2, GPC1, SEPTIN2, WTAP, CHRNB1, NEK5, RPH3AL, ZG16B, SLC35A1, C3orf38, ROGDI, KIF6, CENPS, ULBP1, TXN, MYO5C, ARHGAP12, DRAM2, SF3B2, UVSSA, NICN1, TMEM204, HLA-DQA2, IMMT, HLA-DRB5, MARVELD1, MLXIPL, SMYD4, PDE11A, CTSB, MAP3K10, GRIN3B, TUT4, P2RY11, HEATR3, NPC1, TSPAN10, CPLANE2, PCDHB11, CTC1, DOP1A, SOX5, CIMIP2A, OPN1SW, MTERF4, RAD9A, NUDT2, LEKR1, ZNF738, BRD3OS, PPP1CB, LRRC37A2, CCDC57, STPG3, ZNF285, SPDYE5, PRSS16, TUSC1, DCXR, PRMT7, POLI, GEN1, OR13A1, PACSIN3, PEX1, TMEM183A, RPA2, ATP6V1D, SACK1C, NPIPB12, VPS9D1, GMPPB, ISLR2, GTF2IRD2, DMTN, IGHMBP2, NOXA1, UBE2Q2, MMP24OS, THOC5, ZSCAN23, DNTTIP1, SIRAL2, CNPY3, IFT38, HAGH, XRCC3, RHOD, RAB29, GATC, LIMD1, FLACC1, TM7SF3, NPIPA5, CYP21A2, SMARCE1, CFAP43, BLTP3A, GBP7, FLOT1, GDI2, USP36, ATP11B, TEKTIP1, HLA-DQA1

Column: 41698_2025_1235_MOESM2_ESM.xlsx-16-Unnamed_2
Genes (222): IGHMBP2, DHX34, HLA-DQA2, HLA-DQA1, LGALS8, RBM23, ENTPD6, TRIOBP, PIGN, LEKR1, DBNDD1, SOX5, SACK1C, PGAP3, RIF1, GBP7, PPP1CB, HEPHL1, GPC1, LRRCC1, CPLANE2, WFDC10B, ATP6V1D, HAUS4, VPS9D1, HAGH, CCDC57, CERS4, LIMD1, NAT8, RPH3AL, STPG3, COL26A1, SLC35A1, CHMP4C, PRMT7, MED15, TM7SF3, CLDN16, GIMAP2, CIMIP2A, BAK1, MATN3, PRSS16, WFDC3, IMMT, CCDC66, LRRC46, EEF1AKMT2, BLTP3A, BRD3OS, BCL2L14, ZG16B, SIRAL2, ANXA11, LMF1, MTERF4, PROSER3, CLEC12A, MAEA, CHMP6, PDK2, FBXO22, DHX36, ZDHHC7, EFHD1, MARVELD1, TMEM183A, CERS5, TUSC1, DDX25, DMTN, SMARCE1, TCTN2, PLAC9, WDR97, ACP3, PARP2, PACSIN3, THOC5, MMP24OS, CYP21A2, NINL, C4A, ROGDI, ZNF175, PLSCR1, INO80E, KIF6, C3orf38, PSCA, SIPA1L3, UVSSA, COX6B1, NICN1, CANT1, NUDT2, RP9, SMYD4, RNASEH2B, TEKTIP1, GDI2, NAPG, GSTO2, COPG2, CFAP69, DDO, DOP1A, RNASEH2C, CFAP43, SARS2, ATP11B, P2RY11, LGALS2, TSPAN10, HMOX2, GNLY, TOGARAM2, ULBP1, NEK5, MRPL23, ACO2, RBL2, PDE11A, PEX1, ERAP2, CHRNB1, GRIN3B, PLA2G2A, RPS26, ZSCAN23, RHOD, MYO5C, TBX1, SAP25, PTRH1, GATC, MLXIPL, SKIC3, BORCS7, FLOT1, OR13A1, CTC1, ZDHHC21, P2RX2, TXN, POLI, L3MBTL3, CYP4F8, USP36, NPC1, SLC68A1, ARHGAP12, RPL36AL, ISLR2, BTBD2, TELO2, CEP192, TMEM266, MAP3K11, DRAM2, RAD9A, CNPY3, MAP3K10, YJEFN3, RPA2, FRRS1L, GTF2IRD2, FLACC1, HLA-DRB5, CTSB, ZNF260, OSBPL6, MIF4GD, ZNF285, WHR1, NOXA1, GABRA5, NRG4, PPP1R14A, LIN52, GEN1, XRCC3, WTAP, ZNF322, TUT4, UBE2Q2, ARSA, CCHCR1, EMP2, KIFC1, MRPL21, RGS17, BIVM, GTF2H1, LRRC37A2, SUOX, IFT38, SF3B2, DCXR, NEK6, TMEM204, NLRC3, ARL17A, SETD9, GMPPB, NPIPA5, TSPAN17, ZNF500, OPN1SW, RCVRN, PCDHB11, ICA1, HEATR3, WFIKKN1, ZBTB32, ZNF738, SCUBE2, PARP14, DNTTIP1, NPIPA1, IRX4

Column: 41698_2025_1235_MOESM2_ESM.xlsx-17-Supplementary_Table_17
Genes (46): SEPTIN2, DHX36, PM20D1, FIRRM, NAA38, PPP1R14A, LGSN, CHMP4C, RIOK1, DEPDC1, ZBTB49, NMB, TUFM, SIRPB1, SLC68A1, POMZP3, SULT1A2, GGCX, NUDT13, CENPS, RAB29, MED24, NARS2, SIRAL2, SRP14, PIWIL2, CACUL1, FAM178B, CCDC122, CFAP70, CST2, NBPF3, CCHCR1, HLA-DQB2, HLA-DQB1, RGS17, AS3MT, ZDHHC7, SNX27, ULK4, HLA-DQA1, LIME1, POU5F1, WDR73, TMEM204, CHST13

Column: 41698_2025_1235_MOESM2_ESM.xlsx-17-Unnamed_2
Genes (43): PPP1R14A, RIOK1, SIRPB1, GGCX, CST2, POU5F1, NMB, LIME1, FAM178B, AS3MT, NBPF3, PIWIL2, HLA-DQB2, DEPDC1, NAA38, SLC68A1, CFAP70, SULT1A2, CACUL1, SIRAL2, HLA-DQA1, ZDHHC7, FIRRM, DHX36, SNX27, MED24, NUDT13, SRP14, NARS2, RGS17, CHMP4C, ZBTB49, CHST13, TUFM, CCDC122, ULK4, TMEM204, LGSN, CCHCR1, PM20D1, HLA-DQB1, WDR73, POMZP3

Column: 41698_2025_1235_MOESM2_ESM.xlsx-18-Supplementary_Table_18
Genes (11): SLC68A1, ZDHHC7, CHMP4C, RGS17, RAB29, CCHCR1, HLA-DQA1, TMEM204, PPP1R14A, SIRAL2, DHX36

Column: 41698_2025_1235_MOESM2_ESM.xlsx-18-Common_risk_genes_of_prostate_cancer_and_testicular_cancer; 41698_2025_1235_MOESM2_ESM.xlsx-18-Unnamed_27
Genes (13): PPP1R14A, CHMP4C, ZDHHC7, CENPS, SLC68A1, HLA-DQA1, RGS17, TMEM204, RAB29, DHX36, SIRAL2, SEPTIN2, CCHCR1
